Paper: PMC7251895
Gene lists read by software from the paper's tables and supplementary files (Rummagene). Names were converted to human gene symbols, whatever the organism studied; row order is not kept.

Column: 12929_2020_664_MOESM1_ESM.doc-0-Nearest_gene_s
Caption: was conducted to identify pancreatic cancer GWAS articles and related articles published by December 3**1**  Additional file 1: Table S1. Descriptions of the 25 genome-wide association study-identified single nucleotide polymorphisms of pancreatic cancer
Genes (14): ABO, BACH1, BICD1, DAB2, ETAA1, FOXQ1, MYC, NR5A2, PDX1, PRLHR, TAFA5, TFF1, TP63, ZNRF3
